Paper: PMC10671807
Gene lists read by software from the paper's tables and supplementary files (Rummagene). Names were converted to human gene symbols, whatever the organism studied; row order is not kept.

Column: ijms-24-16121.nxml--Gene
Caption: Green Master (Roche Molecular Systems, Branchburg, NJ, USA). The primer sequences are shown in **Table 1**  Primer sequences used for real-time PCRFTOALKBH5METTL14FKBP15OCNOPNRUNX2OsterixGAPDH
Genes (8): ALKBH5, FKBP15, GAPDH, BGLAP, SPP1, FTO, METTL14, RUNX2
